Gene lists read by software from the paper's tables and supplementary files (Rummagene). Names were converted to human gene symbols, whatever the organism studied; row order is not kept.

Genes (19): ADPRS, ATM, ATP1A1, DYNC1H1, GAN, GJB1, HSPB1, MFN2, MORC2, MPV17, MPZ, NDRG1, PEX11B, PMP22, RFC1, RFT1, SERAC1, TDP1, VWA1
Column: Table_1.docx-0-Gene

Genes (7): GAN, MPV17, MPZ, NDRG1, PEX11B, RFT1, WASHC5
Column: Table_4.docx-0-Gene

Paper: PMC13688866
